Gene lists read by software from the paper's tables and supplementary files (Rummagene). Names were converted to human gene symbols, whatever the organism studied; row order is not kept.

Genes (2252): A1BG AAMP ABCA1 ABCB8 ABCC1 ABCC4 ABCF1 ABHD14B ABHD2 ABI1 ABRACL ACADVL ACAP2 ACBD3 ACER3 ACIN1 ACOT7 ACP1 ACP5 ACSL3 ACSL4 ACTB ACTG1 ACTN4 ACTR2 ACTR3 ADAM12 ADD1 ADGRE2 ADGRE5 ADI1 ADIPOR1 ADRB2 ADRM1 AFF4 AGO3 AGPS AGTRAP AHCYL1 AHI1 AHNAK AHR AHSA1 AIP AK2 AKAP13 AKAP17A AKAP9 AKIRIN1 AKIRIN2 AKNA AKR1A1 ALAS1 ALDH1A1 ALDOA ALG13 ALKBH5 ALKBH7 ALOX5 ALOX5AP ALS2 ALYREF AMD1 ANAPC11 ANAPC16 ANAPC5 ANKHD1 ANKLE2 ANKRD10 ANKRD11 ANKRD12 ANKRD28 ANKRD37 ANKRD44 ANKRD9 ANP32A ANP32B ANP32E ANTXR2 ANXA1 ANXA11 ANXA4 ANXA5 ANXA6 ANXA7 AP1S2 AP1S3 AP2B1 AP2M1 AP2S1 AP3S1 APEX1 APH1A APMAP APOC1 APOE APRT AQP3 AREG ARF1 ARF4 ARF5 ARF6 ARFGAP2 ARFGAP3 ARG2 ARGLU1 ARHGAP15 ARHGAP18 ARHGAP25 ARHGDIA ARHGDIB ARHGEF1 ARHGEF2 ARHGEF6 ARID1B ARID4B ARID5A ARIH1 ARIH2 ARL4A ARL5A ARL5B ARL6IP1 ARL6IP4 ARL6IP5 ARL8A ARL8B ARMCX3 ARMH1 ARPC1B ARPC2 ARPC3 ARPC4 ARPC5 ARPP19 ARRB2 ASAH1 ASH1L ASL ASMTL ATF3 ATF4 ATG12 ATG16L2 ATOX1 ATP1A1 ATP1B1 ATP1B3 ATP2A2 ATP2A3 ATP5F1A ATP5F1B ATP5F1C ATP5F1D ATP5F1E ATP5IF1 ATP5MC1 ATP5MC2 ATP5MC3 ATP5ME ATP5MF ATP5MG ATP5MJ ATP5MK ATP5PB ATP5PD ATP5PF ATP5PO ATP6AP1 ATP6AP2 ATP6V0A2 ATP6V0B ATP6V0C ATP6V0D1 ATP6V0E1 ATP6V1F ATP6V1G1 ATP8B4 ATRAID ATRX ATXN10 ATXN2L AUP1 AURKAIP1 AZIN1 B2M B3GNT5 B4GALT1 B4GALT5 BABAM2 BACE2 BACH1 BAG1 BAG3 BANF1 BATF BAX BAZ1A BAZ2B BCAP29 BCAP31 BCAS2 BCCIP BCL2A1 BCL3 BCL7B BCLAF1 BDP1 BET1L BEX4 BHLHE40 BIRC2 BIRC3 BLOC1S1 BLOC1S2 BLOC1S6 BLTP3B BLVRA BMP2K BNIP2 BNIP3L BPTF BRAF BRD2 BRD4 BRK1 BSG BST2 BTF3 BTG1 BTG2 BTG3 BTK BUD23 BUD31 BZW1 C1QBP CACYBP CALB2 CALCOCO2 CALM1 CALM2 CALM3 CALR CALU CAMLG CAMTA1 CANX CAP1 CAPG CAPNS1 CAPRIN1 CAPZA1 CAPZA2 CAPZB CAST CATSPER1 CAVIN1 CAVIN2 CBFB CBX3 CCDC12 CCDC124 CCDC47 CCDC59 CCDC69 CCDC71L CCDC85B CCDC88A CCDC92 CCL4 CCND2 CCND3 CCNDBP1 CCNG1 CCNH CCNI CCNK CCNL1 CCPG1 CCS CCT2 CCT3 CCT4 CCT5 CCT6A CCT7 CCT8 CD151 CD164 CD22 CD300A CD33 CD37 CD38 CD44 CD46 CD47 CD48 CD52 CD53 CD55 CD58 CD59 CD63 CD68 CD69 CD74 CD81 CD82 CD83 CD84 CD9 CD99 CDC37 CDC42 CDC42EP3 CDC42SE1 CDC42SE2 CDC73 CDK17 CDK2AP2 CDK4 CDK5RAP3 CDKN1A CDKN2AIP CDV3 CEBPB CEBPZ CELF2 CENPC CEP57 CERS2 CERT1 CFAP298 CFAP36 CFL1 CGGBP1 CHCHD10 CHCHD2 CHCHD3 CHD1 CHD2 CHD4 CHD9 CHIC2 CHKA CHMP1B CHMP2A CHMP2B CHMP3 CHMP4A CHMP4B CHN2 CHORDC1 CHPT1 CHST11 CHURC1 CIAO2B CIB1 CIRBP CITED2 CKLF CKS2 CLCN3 CLDND1 CLIC1 CLIC4 CLINT1 CLK1 CLNS1A CLTA CLTB CLTC CLU CMC2 CMPK1 CMTM3 CMTM6 CMTM7 CNBP CNIH1 CNN2 CNOT2 CNOT4 CNOT7 CNPY2 CNPY3 CNRIP1 CNST COL18A1 COMMD3 COMMD6 COMT COP1 COPA COPB1 COPB2 COPE COPS2 COPS3 COPS5 COPS6 COPS8 COPS9 COPZ1 COQ10B COTL1 COX16 COX17 COX20 COX4I1 COX5A COX5B COX6A1 COX6B1 COX6C COX7A2 COX7A2L COX7B COX7C COX8A COXFA4 CPA3 CPEB4 CPM CPNE1 CPQ CPSF6 CRBN CREB1 CREB3 CREB3L2 CREG1 CREM CRIP1 CRLF2 CRTAP CSDE1 CSF1 CSF2RB CSNK1A1 CSNK1D CSNK2A1 CSNK2B CSRNP1 CST3 CST7 CSTB CTNNA1 CTNNB1 CTNNBL1 CTR9 CTSB CTSD CTSW CUL3 CUTA CUX1 CWC15 CWC25 CXCL16 CYB5B CYB5R3 CYBA CYC1 CYCS CYLD CYRIB CYSTM1 DAD1 DAP DAPK1 DAZAP2 DBI DCAF7 DCP1A DCTN3 DCTN4 DCXR DDAH2 DDB1 DDIT3 DDIT4 DDOST DDT DDX17 DDX18 DDX21 DDX24 DDX27 DDX39A DDX39B DDX3X DDX3Y DDX46 DDX5 DDX6 DEGS1 DEK DENND1B DENND4A DENND4C DERL1 DGUOK DHRS7 DHRS9 DHX15 DHX36 DLC1 DNAAF2 DNAJA1 DNAJA2 DNAJA4 DNAJB1 DNAJB11 DNAJB12 DNAJB14 DNAJB2 DNAJB4 DNAJB6 DNAJB9 DNAJC1 DNAJC15 DNAJC19 DNAJC2 DNAJC21 DNAJC3 DNAJC4 DNAJC7 DNAJC8 DNTTIP2 DOCK10 DOK2 DPH3 DPM3 DPP7 DRAP1 DSTN DTNBP1 DUSP1 DUSP10 DUSP14 DUSP2 DUSP6 DUT DYM DYNC1H1 DYNLL1 DYNLRB1 DYNLT3 DYNLT5 DYRK1A ECD ECH1 EDEM2 EDF1 EEF1A1 EEF1B2 EEF1D EEF1G EEF2 EFCAB14 EFHD2 EGR1 EHD1 EHD4 EID1 EIF1 EIF1AX EIF1AY EIF1B EIF2A EIF2AK3 EIF2S2 EIF2S3 EIF3A EIF3D EIF3E EIF3F EIF3G EIF3H EIF3I EIF3J EIF3K EIF3L EIF3M EIF4A1 EIF4A2 EIF4A3 EIF4B EIF4E EIF4E2 EIF4G1 EIF4G2 EIF4H EIF5 EIF5A EIF5B EIF6 ELAVL1 ELF1 ELL2 ELMO1 ELOB ELOC ELOVL5 EMC10 EMC3 EMC4 EMC6 EMC7 EMD EMILIN2 EML4 EMP3 ENO1 ENO2 ENPP3 ENSA ENY2 EPAS1 EPC1 ERCC1 ERF ERGIC3 ERH ERN1 ERO1B ERP29 ERP44 ERVK3-1 ESD ESYT1 ETF1 ETNK1 ETS2 ETV3 ETV6 EWSR1 EZR FAM107B FAM110A FAM133B FAM13B FAM162A FAM177A1 FAM204A FAM50A FAM53C FAU FBL FBP1 FBRS FBXL5 FBXO34 FBXO7 FBXW11 FCER1A FCER1G FDFT1 FDX1 FER FERMT2 FERMT3 FGFR1OP2 FGL2 FHL3 FHOD1 FIP1L1 FIS1 FKBP1A FKBP2 FKBP4 FKBP5 FKBP8 FLNA FLNB FLOT1 FMNL1 FMNL3 FNBP1 FNBP4 FNDC3A FOS FOSB FOSL2 FOXN3 FOXP1 FSCN1 FTH1 FTL FUBP1 FUNDC2 FUS FXR1 FXYD5 FYN FYRD1 FYTTD1 G3BP1 G3BP2 GABARAP GABARAPL1 GABARAPL2 GABPB1 GADD45B GADD45GIP1 GALC GALNT3 GALNT6 GAPDH GATA2 GATAD2A GBE1 GCC2 GCSAML GDI1 GDI2 GGNBP2 GHITM GK GLA GLS GLUD1 GLUL GM2A GMFG GMPR GNA13 GNA15 GNAI2 GNAI3 GNAS GNB1 GNB2 GNG2 GNG5 GNL2 GNPTAB GNPTG GNS GOLGA4 GOLGB1 GOLPH3 GPAA1 GPAT3 GPAT4 GPBP1 GPI GPR137B GPR183 GPR65 GPS2 GPSM3 GPX4 GRAP2 GRB2 GRINA GRK2 GRN GRPEL1 GRSF1 GSN GSPT1 GSTK1 GSTO1 GSTP1 GTF2A2 GTF2B GTF2F1 GTF2I GTF3A GTF3C6 GUK1 H1-10 H2AJ H2AX H2AZ1 H2AZ2 H3-3A H3-3B H4C3 HADHA HADHB HAT1 HAVCR2 HAX1 HBP1 HBS1L HCFC1R1 HCLS1 HCST HDC HDLBP HEBP2 HECTD1 HEG1 HERC1 HERPUD1 HES1 HES4 HEXB HEXIM1 HIF1A HIGD1A HIGD2A HINT1 HIPK1 HIPK2 HLA-A HLA-B HLA-C HLA-E HLTF HM13 HMGA1 HMGB1 HMGB2 HMGCS1 HMGN1 HMGN2 HMGN3 HMGN4 HNRNPA0 HNRNPA1 HNRNPA2B1 HNRNPA3 HNRNPAB HNRNPC HNRNPD HNRNPDL HNRNPF HNRNPH1 HNRNPH2 HNRNPH3 HNRNPK HNRNPL HNRNPM HNRNPR HNRNPU HOOK3 HP1BP3 HPCAL1 HPGD HPGDS HPRT1 HS6ST1 HSBP1 HSD17B11 HSD17B12 HSD17B4 HSF1 HSP90AA1 HSP90AB1 HSP90B1 HSPA1A HSPA1B HSPA4 HSPA5 HSPA6 HSPA8 HSPA9 HSPB1 HSPD1 HSPE1 HSPH1 HYI ICAM1 ICAM3 ID2 IDH3G IDI1 IDS IER2 IER3 IER5 IFI30 IFITM2 IFITM3 IFNGR1 IFNGR2 IFRD1 IGBP1 IGFLR1 IK IKZF1 IKZF3 IL18 IL2RG IL33R IL4R IL6R ILF2 ILF3 ILK IMP3 IMPDH2 INSIG1 INTS6 IPO7 IQGAP1 IQGAP2 IRF1 IRF2BP2 IRF7 ISCU IST1 ITGAV ITGAX ITGB1 ITM2A ITM2B ITM2C ITPR1 ITSN2 IVNS1ABP JAK1 JARID2 JMJD1C JMJD6 JOSD1 JPT1 JTB JUN JUNB JUND KCTD20 KDELR1 KDELR2 KDM2A KDM5B KDM6B KGD4 KHDRBS1 KIF13B KIF5B KIT KLF10 KLF2 KLF3 KLF4 KLF6 KLHL6 KLRG1 KMT2C KMT2E KPNA2 KPNA4 KPNB1 KRAS KRT10 KRT19 KRTCAP2 KTN1 LACTB LAGE3 LAIR1 LAMP1 LAMTOR1 LAMTOR4 LAMTOR5 LAPTM4A LAPTM5 LASP1 LAT LAT2 LAX1 LCP1 LCP2 LDHA LDHB LEO1 LEPROTL1 LETMD1 LFNG LGALS1 LGALS3 LIF LIMS1 LITAF LMAN1 LMAN2 LMBRD1 LMNA LMNB1 LMO4 LOC102724594 LPCAT2 LPXN LRMDA LRPAP1 LRRC41 LRRC59 LRRFIP1 LRRFIP2 LSM14A LSM2 LSM3 LSM4 LSM5 LSM7 LSM8 LTC4S LUC7L LUC7L2 LUC7L3 LYN LYPLA1 LYST M6PR MACF1 MACROH2A1 MAF1 MAGED2 MAGOH MALT1 MANBA MANF MAOB MAP1LC3B MAP2K3 MAP3K2 MAP3K8 MAP4K4 MAP4K5 MAP7D1 MAPK1 MAPK1IP1L MAPK6 MAPRE1 MAPRE2 MAPRE3 MARCKSL1 MARK3 MAST4 MAT2A MAX MBD4 MBNL1 MBOAT7 MBP MCL1 MCTP1 MCTP2 MDH1 MDH2 MEA1 MEAF6 MECP2 MED10 MED4 MESD METAP2 METRNL METTL21A METTL26 METTL9 MFSD1 MGST3 MICOS10 MIDN MIEN1 MIER1 MIF MITF MKNK2 MKRN1 MLEC MLF1 MLF2 MLPH MMADHC MMP24OS MOB1A MOB4 MON2 MORC3 MORF4L1 MORF4L2 MPC1 MPC2 MPG MPHOSPH8 MPP1 MRFAP1 MRPL14 MRPL18 MRPL20 MRPL33 MRPL41 MRPL43 MRPL51 MRPL52 MRPL54 MRPL57 MRPS21 MRPS6 MRTFA MS4A2 MSI2 MSN MSRA MT-ATP6 MT-ATP8 MT-CO1 MT-CO2 MT-CO3 MT-CYB MT-ND1 MT-ND2 MT-ND3 MT-ND4 MT-ND4L MT-ND5 MT-ND6 MT1X MT2A MTCH1 MTDH MTHFD2 MTPN MYADM MYC MYDGF MYH9 MYL12A MYL12B MYL6 MYO9B MZT2B N4BP2L2 NAA10 NAA38 NACA NAF1 NAMPT NANS NAP1L1 NAP1L4 NAPA NARF NASP NBAS NBDY NBEAL1 NCF1 NCF4 NCOA4 NCOR1 NDEL1 NDFIP1 NDFIP2 NDST2 NDUFA1 NDUFA10 NDUFA11 NDUFA12 NDUFA13 NDUFA2 NDUFA3 NDUFA5 NDUFA6 NDUFAB1 NDUFAF3 NDUFB1 NDUFB10 NDUFB11 NDUFB2 NDUFB4 NDUFB5 NDUFB6 NDUFB7 NDUFB8 NDUFB9 NDUFC1 NDUFC2 NDUFS5 NDUFS6 NDUFS7 NDUFS8 NDUFV1 NDUFV2 NEDD8 NEDD9 NEK1 NEMF NENF NEU1 NFAT5 NFATC1 NFATC2 NFE2L2 NFE2L3 NFKB1 NFKB2 NFKBIA NFKBIB NFKBID NFKBIZ NGDN NGRN NHERF1 NHP2 NHSL3 NINJ1 NIPBL NKTR NME2 NME3 NOL7 NONO NOP10 NOP53 NOP58 NOSIP NPC2 NPEPPS NPM1 NR1H2 NR3C1 NR4A1 NR4A2 NR4A3 NRBP1 NRIP1 NSA2 NSD3 NSMCE1 NT5C NT5C3A NTRK1 NUCB1 NUCKS1 NUCLEOLIN NUDC NUDT4 NUFIP2 NUMA1 NUP54 NUP58 NUP98 NXF1 NXT1 OAT OAZ1 OCIAD1 ODC1 OFD1 OGT OLA1 OPTN OS9 OSBPL8 OSBPL9 OST4 OSTC OSTF1 OTUB1 OXA1L P2RX1 P4HA1 P4HB PA2G4 PABPC1 PABPC4 PABPN1 PACSIN2 PAF1 PAFAH1B1 PAG1 PAIP2 PAK1 PAK2 PALM2AKAP2 PAPOLA PARK7 PARL PARP1 PARP4 PARVB PBX1 PCBP1 PCBP2 PCF11 PCGF5 PCM1 PCMT1 PCNP PCNX4 PDCD4 PDCD6 PDCD6IP PDCL3 PDE4A PDE8A PDIA3 PDIA6 PDLIM5 PDXDC1 PDXK PDZD8 PEA15 PEBP1 PEF1 PEPD PER1 PET100 PFDN2 PFDN5 PFKL PFN1 PGAM1 PGD PGK1 PGLS PHACTR1 PHB2 PHF1 PHF20 PHF3 PHIP PHLDA1 PHLDA2 PHTF1 PHYH PIAS1 PICALM PIK3R1 PIK3R6 PIM3 PIN1 PITHD1 PITPNB PJA2 PKIG PKM PLAAT3 PLAAT4 PLAT PLAUR PLD3 PLEKHA2 PLEKHB2 PLEKHF2 PLGRKT PLIN2 PLK3 PLP2 PLPP5 PMEPA1 PMP22 PMPCB PNISR PNN PNP PNPLA2 PNPLA8 PNRC1 PNRC2 POLD4 POLE3 POLR1D POLR1F POLR2A POLR2C POLR2E POLR2K POLR2L POLR3GL POMP PPARD PPDPF PPIA PPIB PPIG PPIL4 PPM1G PPP1CA PPP1CB PPP1CC PPP1R10 PPP1R11 PPP1R12A PPP1R15A PPP1R15B PPP1R18 PPP1R2 PPP2CA PPP2R1A PPP2R2A PPP3CA PPP3CC PPP4C PPP4R2 PPP4R3B PPP6C PPT1 PQBP1 PRDX1 PRDX2 PRDX5 PRDX6 PRELID1 PRKAR1A PRKCB PRKCD PRKCSH PRKD3 PRKX PRMT1 PRMT2 PRMT9 PRNP PROCR PRP4K PRPF38A PRPF38B PRPF40A PRPF6 PRPF8 PRPS2 PRR13 PRRC2A PRRC2C PRXL2C PSAP PSMA1 PSMA2 PSMA3 PSMA4 PSMA5 PSMA6 PSMA7 PSMB1 PSMB10 PSMB2 PSMB3 PSMB5 PSMB6 PSMC1 PSMC3 PSMC4 PSMC5 PSMC6 PSMD1 PSMD11 PSMD12 PSMD13 PSMD2 PSMD4 PSMD6 PSMD7 PSMD8 PSMD9 PSME1 PSME2 PSMF1 PTBP1 PTBP3 PTDSS1 PTGER4 PTGES3 PTGS1 PTGS2 PTMA PTOV1 PTP4A2 PTPN1 PTPN2 PTPN6 PTPN7 PTPRC PTTG1IP PUF60 PYCARD PYURF QKI QPCT R3HDM4 RAB10 RAB11A RAB11B RAB14 RAB1A RAB1B RAB21 RAB27B RAB2A RAB32 RAB34 RAB37 RAB3GAP1 RAB5A RAB5C RAB6A RAB7A RAB8A RAB8B RAB9A RABAC1 RAC1 RAC2 RACK1 RAD21 RAD23A RAD23B RALB RALGAPA1 RALY RAN RANBP1 RANBP2 RAP1A RAP1B RAPGEF2 RARA RASA2 RASA3 RASGEF1B RASGRP4 RASSF1 RASSF5 RBBP4 RBBP6 RBBP7 RBBP8 RBIS RBM17 RBM22 RBM23 RBM25 RBM3 RBM39 RBM4 RBM42 RBM6 RBM7 RBM8A RBMS1 RBMX RBX1 RCN2 RCOR1 REEP5 REL RELA RELB RELT RENBP RER1 RERE REX1BD RFTN1 RFX2 RGCC RGS1 RGS10 RGS13 RGS16 RGS2 RHBDD2 RHEB RHEX RHOA RHOB RHOBTB3 RHOC RHOG RHOH RILPL2 RIN3 RIOK3 RIPK2 RLF RLIM RNASEH2B RNASEH2C RNASEK RNASET2 RNF10 RNF103 RNF11 RNF114 RNF115 RNF130 RNF139 RNF145 RNF149 RNF167 RNF168 RNF181 RNF187 RNF19A RNF5 RNF7 RNH1 RNMT RNPS1 RO60 ROCK1 ROMO1 RPL10 RPL10A RPL11 RPL12 RPL13 RPL13A RPL14 RPL15 RPL17 RPL18 RPL18A RPL19 RPL21 RPL22 RPL22L1 RPL23 RPL23A RPL24 RPL26 RPL27 RPL27A RPL28 RPL29 RPL3 RPL30 RPL31 RPL32 RPL34 RPL35 RPL35A RPL36 RPL36A RPL36AL RPL37 RPL37A RPL38 RPL39 RPL4 RPL41 RPL5 RPL6 RPL7 RPL7A RPL8 RPL9 RPLP0 RPLP1 RPLP2 RPN1 RPN2 RPS10 RPS11 RPS12 RPS13 RPS14 RPS15 RPS15A RPS16 RPS17 RPS18 RPS19 RPS19BP1 RPS2 RPS20 RPS21 RPS23 RPS24 RPS25 RPS26 RPS27 RPS27A RPS27L RPS28 RPS29 RPS3 RPS3A RPS4X RPS4Y1 RPS5 RPS6 RPS6KA3 RPS6KA5 RPS7 RPS8 RPS9 RPSA RRAGA RRBP1 RRN3 RRP12 RSBN1 RSF1 RSL1D1 RSL24D1 RSRC2 RSRP1 RTF1 RTF2 RTN3 RTN4 RTRAF RUNX1 RWDD1 S100A10 S100A11 S100A4 S100A6 SAFB SAFB2 SAMSN1 SAP18 SAP30BP SAR1A SAR1B SARAF SAT1 SAT2 SBDS SCAF11 SCAMP2 SCAND1 SCP2 SDCBP SDF2L1 SDF4 SDHAF2 SDHC SDHD SEC11A SEC11C SEC13 SEC22B SEC22C SEC31A SEC61A1 SEC61B SEC61G SEC62 SEC63 SECISBP2L SEL1L SELENOF SELENOH SELENOK SELENOS SELENOT SELENOW SEM1 SEMA4A SEMA4D SENP6 SEPTIN2 SEPTIN7 SEPTIN9 SERBP1 SERF2 SERINC1 SERINC3 SERP1 SERPINB1 SERPINB6 SERPINB9 SERTAD1 SET SETD5 SF1 SF3A1 SF3A2 SF3B1 SF3B2 SF3B4 SF3B5 SF3B6 SFPQ SFT2D1 SGK1 SH3BGRL SH3BGRL3 SH3GLB1 SH3KBP1 SHOC2 SIGLEC10 SIGLEC6 SIK2 SIK3 SIL1 SIVA1 SKAP1 SKIL SKP1 SLBP SLC10A3 SLC16A3 SLC18A2 SLC1A5 SLC24A3 SLC25A3 SLC25A33 SLC25A39 SLC25A5 SLC25A6 SLC26A2 SLC2A3 SLC38A2 SLC3A2 SLC43A3 SLC44A1 SLC45A3 SLC4A2 SLC6A6 SLC7A5 SLC9A1 SLCO2B1 SLIRP SLTM SMAD3 SMAD7 SMAP1 SMARCA5 SMARCC2 SMARCE1 SMC5 SMCHD1 SMDT1 SMG1 SMIM26 SMIM3 SMNDC1 SMS SMU1 SMYD3 SNAP23 SND1 SNRNP70 SNRPA SNRPA1 SNRPB SNRPB2 SNRPD1 SNRPD2 SNRPD3 SNRPE SNRPF SNRPG SNRPN SNU13 SNW1 SNX17 SNX2 SNX29 SNX3 SNX5 SNX6 SNX9 SOCS1 SOD1 SOD2 SON SOX4 SP100 SPAG7 SPAG9 SPART SPATS2L SPCS1 SPCS2 SPCS3 SPECC1 SPEN SPG21 SPI1 SPINT2 SPN SPPL2A SPTAN1 SPTBN1 SPTY2D1 SQSTM1 SRA1 SREK1 SRGN SRI SRP14 SRP19 SRP54 SRP72 SRP9 SRPRA SRRM1 SRRM2 SRSF1 SRSF10 SRSF11 SRSF2 SRSF3 SRSF4 SRSF5 SRSF7 SRSF9 SSB SSBP1 SSBP2 SSR1 SSR2 SSR3 SSR4 SSU72 ST13 STAG2 STAP1 STARD10 STARD3NL STAT3 STAU1 STIP1 STK17A STK17B STK4 STMN1 STMP1 STOML2 STRAP STUB1 STX11 STX3 STX4 STX5 STXBP2 STXBP6 SUB1 SUGT1 SUMF2 SUMO1 SUMO2 SUPT4H1 SUPT6H SURF4 SUSD1 SVIP SWAP70 SYAP1 SYF2 SYNCRIP SYNGR2 SYPL1 SYTL2 SYTL3 SZRD1 TAB2 TACC1 TAF10 TAF15 TAF1D TAF7 TAF9 TAGLN2 TALDO1 TAMALIN TAOK3 TAPBP TAX1BP1 TBCA TBCB TBPL1 TBXAS1 TCEA1 TCEAL3 TCEAL4 TCF25 TCP1 TDG TDRD3 TECR TENT5A TERF2IP TESC TESPA1 TET2 TFG TGFB1 TGIF1 TGOLN2 THOC2 THRAP3 TIAL1 TIAM2 TIMM17A TIMM17B TIMP1 TIMP3 TIPARP TIPRL TKT TLE4 TLE5 TLN1 TM6SF1 TM9SF2 TM9SF3 TMA7 TMBIM1 TMBIM4 TMBIM6 TMCO1 TMED10 TMED2 TMED4 TMED5 TMED9 TMEM109 TMEM123 TMEM14B TMEM14C TMEM154 TMEM165 TMEM176A TMEM176B TMEM179B TMEM219 TMEM230 TMEM233 TMEM248 TMEM256 TMEM258 TMEM259 TMEM35B TMEM50A TMEM50B TMEM59 TMEM9B TMF1 TMOD3 TMSB10 TMSB4X TMX1 TMX4 TNFAIP3 TNFAIP8 TNFRSF12A TNFRSF14 TNFRSF18 TNFRSF9 TNFSF10 TNIK TNIP1 TNRC6B TOB1 TOB2 TOMM20 TOMM22 TOMM5 TOMM6 TOMM7 TOP1 TOX4 TP53BP1 TP53BP2 TPI1 TPM3 TPM4 TPP1 TPR TPSAB1 TPSB2 TPSD1 TPST2 TPT1 TRA2A TRA2B TRAM1 TRAPPC1 TRAPPC2B TRAPPC5 TRIM24 TRIM28 TRIM44 TRIO TRIR TRMT112 TRPC4AP TSC22D1 TSC22D2 TSC22D3 TSEN54 TSPO TSPYL1 TSPYL2 TSR2 TSTD1 TTC17 TUBA1A TUBA1B TUBA1C TUBB TUBB2A TUBB4B TUBB6 TUBGCP2 TUFM TUT4 TXN TXNDC12 TXNIP TXNL1 TXNL4A TYROBP U2AF2 U2SURP UAP1 UBA2 UBA52 UBA7 UBAP1 UBB UBC UBE2A UBE2B UBE2D1 UBE2D2 UBE2D3 UBE2E3 UBE2H UBE2I UBE2J1 UBE2L3 UBE2N UBE2S UBE2V1 UBE3A UBL5 UBQLN1 UBR4 UBR5 UBXN1 UBXN4 UCP2 UFC1 UFM1 UQCR10 UQCR11 UQCRB UQCRC1 UQCRC2 UQCRFS1 UQCRH UQCRQ USP11 USP14 USP15 USP16 USP22 USP34 USP47 USP48 USP8 UXT VAMP2 VAMP8 VAPA VASP VAT1 VAV1 VCL VCP VDAC1 VDAC2 VDAC3 VEGFA VIM VMA22 VMP1 VPS13C VPS26A VPS28 VPS29 VPS35 VPS37B VPS51 VSIR VTI1B VWA5A WAC WASF2 WASHC1 WBP11 WBP2 WDFY2 WDR1 WDR33 WDR45B WDR83OS WIPF1 WNK1 WSB1 WTAP XBP1 XRCC5 XRCC6 XRN2 YAF2 YBX1 YBX3 YME1L1 YPEL5 YTHDC1 YTHDF2 YWHAB YWHAE YWHAG YWHAQ YWHAZ YY1 YY1AP1 ZBTB1 ZBTB20 ZC3H12A ZC3H15 ZC3HAV1 ZEB2 ZFAND2A ZFAND3 ZFAND5 ZFAND6 ZFC3H1 ZFP36 ZFP36L1 ZFP36L2 ZFP91 ZFR ZMAT2 ZMIZ1 ZMYM2 ZNF207 ZNF24 ZNF267 ZNF331 ZNF428 ZNF48 ZNF511 ZNF638 ZNF644 ZNF706 ZNF800 ZNFX1 ZNHIT1 ZNRF1 ZRANB2 ZSWIM6 ZYX
Column: 41467_2022_33780_MOESM3_ESM.xlsx-Table_S53-Table_S53

Genes (2278): AAMDC AAMP AASDHPPT ABHD11 ABHD14B ABRACL ACAA1 ACAD8 ACADM ACADVL ACAT1 ACAT2 ACLY ACOT13 ACP1 ACP3 ACSL3 ACSM3 ACTB ACTG1 ACTR10 ACTR2 ACTR3 ACY1 ACYP2 ADH5 ADI1 ADIPOR1 ADIRF ADRM1 ADSL ADSS2 AFF4 AFMID AGR2 AGTRAP AHCY AHSA1 AIMP1 AIP AK2 AK3 AK4 AK6 AKR1A1 AKR7A2 ALDH1A3 ALDH2 ALDH3A2 ALDH6A1 ALDH7A1 ALDH9A1 ALDOA ALG13 ALKBH7 ALOX15B AMACR AMD1 AMZ2 ANAPC11 ANAPC13 ANAPC15 ANAPC16 ANAPC5 ANKRD10 ANKRD12 ANKRD37 ANP32A ANP32B ANXA1 ANXA11 ANXA2 ANXA3 ANXA4 ANXA5 ANXA7 AP1B1 AP1M2 AP1S1 AP2M1 AP2S1 AP3S1 APEH APEX1 APH1A APIP APPL1 APPL2 APRT AR ARF1 ARF3 ARF4 ARF5 ARF6 ARFGAP3 ARFIP1 ARFIP2 ARG2 ARGLU1 ARHGAP6 ARHGDIA ARHGDIB ARID5B ARIH2 ARL1 ARL2 ARL3 ARL5A ARL6IP1 ARL6IP4 ARL6IP5 ARMC10 ARPC1A ARPC1B ARPC2 ARPC3 ARPC4 ARPC5 ARPC5L ARRDC1 ASAH1 ASRGL1 ATF3 ATF4 ATG101 ATG3 ATG5 ATOX1 ATP1A1 ATP5F1A ATP5F1B ATP5F1C ATP5F1D ATP5F1E ATP5IF1 ATP5MC1 ATP5MC2 ATP5MC3 ATP5ME ATP5MF ATP5MG ATP5MJ ATP5MK ATP5PB ATP5PD ATP5PF ATP5PO ATP6V0B ATP6V0C ATP6V0D1 ATP6V0E1 ATP6V0E2 ATP6V1D ATP6V1E1 ATP6V1F ATP6V1G1 ATP6V1H ATPAF1 ATRAID ATRX ATXN10 ATXN7L3B AUH AUP1 AURKAIP1 AZGP1 AZI2 AZIN1 B2M BABAM1 BAD BAG1 BAG3 BAIAP2 BANF1 BASP1 BAX BBX BCAM BCAP31 BCAS2 BCAT2 BCCIP BCKDHA BCKDK BCL2L1 BCLAF1 BECN1 BET1 BEX2 BEX3 BEX4 BIK BLCAP BLOC1S1 BLOC1S2 BLOC1S6 BLVRB BNIP3 BNIP3L BOLA3 BORCS7 BRD2 BRI3 BRK1 BSCL2 BSG BTF3 BTF3L4 BTG1 BTG2 BUB3 BUD23 BUD31 BZW1 C1D C1QBP CAB39L CACYBP CALCOCO2 CALD1 CALM1 CALM2 CALM3 CALR CAMK1 CAMLG CAMTA1 CANT1 CANX CAP1 CAPN1 CAPN2 CAPNS1 CAPRIN1 CAPZA1 CAPZA2 CAPZB CARHSP1 CASP7 CAST CAT CAVIN1 CBR1 CBX1 CBX3 CBY1 CCDC12 CCDC124 CCDC167 CCDC186 CCDC25 CCDC28A CCDC57 CCDC85B CCDC90B CCNC CCND1 CCNDBP1 CCNG1 CCNG2 CCNH CCNI CCS CCT2 CCT3 CCT4 CCT5 CCT6A CCT7 CCT8 CD151 CD164 CD24 CD2AP CD46 CD59 CD63 CD74 CD9 CD99 CDC123 CDC26 CDC37 CDC42 CDC42EP5 CDC42SE1 CDC73 CDK16 CDK2AP1 CDK2AP2 CDK4 CDK5RAP3 CDKN1A CDKN1B CEBPD CEBPZOS CENPX CFAP298 CFAP36 CFAP97 CFDP1 CFL1 CHCHD1 CHCHD10 CHCHD2 CHCHD5 CHCHD7 CHMP2A CHMP2B CHMP3 CHMP4A CHMP4B CHMP5 CHTF8 CHURC1 CIAO2A CIAO2B CIB1 CIRBP CIRSR CISD3 CITED2 CKB CLDN3 CLDN4 CLDN7 CLIC1 CLINT1 CLNS1A CLPP CLTA CLTB CLTC CMAS CMBL CMC1 CMC2 CMPK1 CNBP CNDP2 CNIH1 CNN2 CNN3 CNOT2 CNOT7 CNP CNPPD1 CNPY2 COA3 COA4 COA5 COA6 COBLL1 COMMD1 COMMD10 COMMD3 COMMD4 COMMD6 COMT COPA COPB1 COPB2 COPE COPG1 COPRS COPS2 COPS4 COPS5 COPS6 COPS7A COPS8 COPS9 COPZ1 COQ4 CORO1B COTL1 COX14 COX16 COX17 COX20 COX4I1 COX5A COX5B COX6A1 COX6B1 COX6C COX7A2 COX7A2L COX7B COX7C COX8A COXFA4 CPE CPNE1 CPNE3 CRACR2B CRAT CREB3 CREB3L1 CREB3L4 CRIPT CRLS1 CRTAP CRYAB CRYBG1 CRYL1 CRYM CRYZ CS CSDE1 CSNK1A1 CSNK1D CSNK2A1 CSNK2B CSRP1 CST3 CSTB CTNNA1 CTNNB1 CTNNBIP1 CTNND1 CTSH CTTN CUEDC2 CUL4A CUTA CUX1 CWC15 CYB5A CYB5B CYC1 CYCS CYSTM1 DAD1 DAP DAP3 DARS1 DAZAP2 DBI DBNL DCAF11 DCAF6 DCAF7 DCTN2 DCTN3 DCTPP1 DCUN1D5 DCXR DDAH1 DDAH2 DDB1 DDIT4 DDOST DDT DDX17 DDX18 DDX21 DDX24 DDX39B DDX3X DDX46 DDX5 DDX56 DECR1 DEK DENR DGCR6L DGUOK DHPS DHRS1 DHRS4 DHRS7 DHX15 DHX30 DLD DMAC1 DMXL1 DNAJA1 DNAJA2 DNAJB1 DNAJB2 DNAJB6 DNAJC19 DNAJC4 DNAJC7 DNAJC8 DNPEP DNPH1 DPM2 DPM3 DPP7 DPY30 DRAP1 DSTN DUSP1 DUT DYNC1I2 DYNC1LI2 DYNLL1 DYNLRB1 DYNLT1 DYNLT3 EAF2 EAPP EBNA1BP2 EBPL ECH1 ECHDC1 ECHDC2 ECHS1 ECI1 ECI2 EDF1 EEF1A1 EEF1AKMT2 EEF1B2 EEF1D EEF1E1 EEF1G EEF2 EFNA1 EHF EI24 EID1 EIF1 EIF1AX EIF1AY EIF1B EIF2A EIF2AK1 EIF2AK2 EIF2B1 EIF2S1 EIF2S2 EIF2S3 EIF3A EIF3D EIF3E EIF3F EIF3G EIF3H EIF3I EIF3J EIF3K EIF3L EIF3M EIF4A1 EIF4A2 EIF4A3 EIF4B EIF4E EIF4E2 EIF4EBP1 EIF4EBP3 EIF4G1 EIF4G2 EIF4H EIF5 EIF5A EIF5B EIF6 ELAVL1 ELF2 ELF3 ELL2 ELOB ELOC ELOF1 ELOVL5 EMC2 EMC4 EMC6 EMD ENO1 ENOPH1 ENOSF1 ENSA ENY2 EPCAM EPHX2 EPN1 ERCC1 ERG28 ERGIC1 ERGIC3 ERH ERI3 ERLEC1 ERP29 ERVK3-1 ESD ETFA ETFB ETFRF1 ETHE1 EWSR1 EXOSC4 EZR FAAP20 FAM107B FAM114A1 FAM120AOS FAM133B FAM162A FAM177A1 FAM204A FAM32A FAM3B FAM50A FASN FAU FBL FBP1 FBXL5 FBXO21 FBXO25 FBXO7 FBXO9 FBXW5 FDFT1 FDPS FDX1 FIBP FIS1 FKBP1A FKBP2 FKBP3 FKBP4 FKBP5 FKBP8 FLOT1 FLYWCH2 FMC1 FN3K FNTA FOS FOXA1 FOXP1 FTH1 FTL FUNDC2 FUS FXR1 FXYD3 G3BP1 G3BP2 GABARAP GABARAPL1 GABARAPL2 GADD45B GADD45G GADD45GIP1 GAMT GAPDH GCA GCAT GCC2 GCSH GDF15 GDI1 GDI2 GFPT1 GFUS GGCT GHITM GID8 GLIPR2 GLMP GLO1 GLOD4 GLRX2 GLRX3 GLRX5 GLTP GLUD1 GLUL GMDS GMNN GMPR GMPR2 GNAI3 GNAS GNB1 GNB2 GNG10 GNG4 GNG5 GNL3 GNMT GNPAT GNPNAT1 GOLGA2 GOLGA4 GOLGA7 GOLGB1 GOLM1 GOLPH3 GORASP2 GOT2 GPBP1 GPI GPN3 GPR160 GPS1 GPX4 GRB2 GRHPR GRINA GRSF1 GSPT1 GSS GSTA4 GSTK1 GSTM3 GSTO1 GSTP1 GSTT2B GSTZ1 GTF2A2 GTF2B GTF2F1 GTF2H5 GTF2I GTF3A GTF3C6 GUCY1A1 GUK1 GYG1 H1-0 H1-10 H1-2 H2AC19 H2AC25 H2AC6 H2AJ H2AZ1 H2AZ2 H2BC12 H3-3A H3-3B H4C3 HADH HADHA HADHB HAGH HAX1 HBP1 HCFC1R1 HDAC1 HDAC2 HDDC2 HDGF HDHD2 HDLBP HEBP1 HEBP2 HERPUD1 HES1 HES4 HGD HGS HIBADH HIBCH HIF1A HIGD1A HIGD2A HINT1 HINT2 HLA-A HLA-B HLA-C HLA-DPA1 HLA-DPB1 HLA-DRB1 HLA-E HM13 HMG20B HMGB1 HMGB2 HMGB3 HMGCL HMGCS2 HMGN1 HMGN2 HMGN3 HMGN4 HMOX2 HNMT HNRNPA0 HNRNPA1 HNRNPA2B1 HNRNPA3 HNRNPAB HNRNPC HNRNPD HNRNPDL HNRNPF HNRNPH2 HNRNPH3 HNRNPK HNRNPL HNRNPM HNRNPR HNRNPU HNRNPUL1 HOMER2 HOOK2 HOXA10 HOXB13 HP1BP3 HPRT1 HSBP1 HSBP1L1 HSD17B10 HSD17B4 HSDL2 HSP90AA1 HSP90AB1 HSP90B1 HSPA1A HSPA1B HSPA4 HSPA5 HSPA8 HSPA9 HSPB1 HSPD1 HSPE1 HSPH1 HYI IAH1 ICA1 ID2 ID3 IDH1 IDH2 IDH3G IDI1 IER2 IER3IP1 IFITM2 IFITM3 IFNGR2 IFT20 IFT22 IFT25 IFT43 IFT57 IGBP1 IGFBP2 IK ILF2 ILF3 ILK IMP3 IMP4 IMPACT IMPDH2 INTS10 INTS11 IP6K2 IQGAP2 IRF2 IRF6 ISCA1 ISCA2 ISCU ISOC1 ISOC2 ITGAE ITM2B ITPA IVD JPT1 JPT2 JTB JUN JUNB JUND JUP KDELR1 KDELR2 KEAP1 KGD4 KHDRBS1 KIAA1191 KIF22 KIF5B KLF3 KLF4 KLF6 KLHDC2 KLHDC3 KLK2 KLK3 KLK4 KMT2E KPNB1 KRCC1 KRT10 KRT18 KRT19 KRT8 KRTCAP2 KXD1 LAGE3 LAMP1 LAMTOR1 LAMTOR2 LAMTOR3 LAMTOR4 LAMTOR5 LAP3 LAPTM4A LARP7 LARS1 LCMT1 LCP1 LDHA LDHB LETMD1 LGALS3 LIMS1 LITAF LMAN1 LMAN2 LMNA LOC102724023 LONP2 LRRC26 LRRC41 LRRC59 LRRFIP1 LRRFIP2 LSM1 LSM12 LSM14A LSM2 LSM3 LSM4 LSM5 LSM6 LSM7 LSM8 LTA4H LUC7L2 LUC7L3 LYPLA1 LYPLA2 LYPLAL1 LYRM1 LYRM2 LYSET MACROD1 MACROH2A1 MAF1 MAGED1 MAGED2 MAGEF1 MAGOH MALSU1 MAOA MAP1LC3A MAP1LC3B MAP2K2 MAP3K13 MAP7 MAPK1IP1L MAPRE1 MARCKS MARCKSL1 MAT2A MAT2B MAX MAZ MB MCCC2 MCEE MCL1 MCRIP1 MCTS1 MCUR1 MDH1 MDH2 MDK MEA1 MEAF6 MED10 MED21 MED29 MED4 MED8 MESP1 METAP1 METAP2 METTL26 METTL5 METTL9 MFF MGMT MGST1 MGST2 MGST3 MICOS10 MICOS13 MICU2 MIEN1 MIF MIMS2 MKKS MKNK2 MKRN1 MLF2 MLPH MLST8 MLX MMAB MMADHC MMP24OS MOB1A MOB4 MOCS2 MORF4L1 MORF4L2 MORN2 MPC1 MPC2 MPG MPHOSPH8 MPLKIP MPST MRFAP1 MRFAP1L1 MRPL11 MRPL12 MRPL13 MRPL14 MRPL15 MRPL16 MRPL17 MRPL18 MRPL19 MRPL20 MRPL21 MRPL22 MRPL24 MRPL27 MRPL28 MRPL3 MRPL32 MRPL33 MRPL34 MRPL36 MRPL37 MRPL38 MRPL4 MRPL40 MRPL41 MRPL42 MRPL43 MRPL44 MRPL45 MRPL47 MRPL48 MRPL49 MRPL50 MRPL51 MRPL52 MRPL54 MRPL55 MRPL57 MRPL58 MRPL9 MRPS12 MRPS14 MRPS15 MRPS16 MRPS17 MRPS18A MRPS18B MRPS18C MRPS2 MRPS21 MRPS23 MRPS24 MRPS25 MRPS26 MRPS33 MRPS34 MRPS35 MRPS5 MRPS6 MRPS7 MSMB MT-ATP6 MT-ATP8 MT-CO1 MT-CO2 MT-CO3 MT-CYB MT-ND1 MT-ND2 MT-ND3 MT-ND4 MT-ND4L MT-ND5 MT-ND6 MT1E MT1F MT1G MT1M MT1X MT2A MTCH1 MTCH2 MTERF4 MTFR1L MTHFD2 MTHFD2L MTHFS MTIF3 MTLN MTPN MTX1 MTX2 MYCBP MYDGF MYH9 MYL12A MYL12B MYL6 MYO6 MZT1 MZT2A MZT2B N4BP2L2 NAA10 NAA20 NAA38 NAAA NACA NAMPT NANS NAP1L1 NAP1L4 NAPA NARS1 NASP NAXE NBDY NBEAL1 NBL1 NBN NBR1 NCAPD3 NCBP2 NCOA4 NCOR1 NDFIP1 NDRG1 NDRG3 NDUFA1 NDUFA10 NDUFA11 NDUFA12 NDUFA13 NDUFA2 NDUFA3 NDUFA5 NDUFA6 NDUFA7 NDUFA8 NDUFAB1 NDUFAF2 NDUFAF3 NDUFAF8 NDUFB1 NDUFB10 NDUFB11 NDUFB2 NDUFB3 NDUFB4 NDUFB5 NDUFB6 NDUFB7 NDUFB8 NDUFB9 NDUFC1 NDUFC2 NDUFS2 NDUFS3 NDUFS4 NDUFS5 NDUFS6 NDUFS7 NDUFS8 NDUFV1 NDUFV2 NDUFV3 NECAB3 NEDD4L NEDD8 NEFH NELFCD NELFE NENF NET1 NFE2L2 NFIB NFIC NFIX NFKBIA NFU1 NGRN NHERF1 NHERF2 NHP2 NIFK NIPSNAP1 NIPSNAP2 NIPSNAP3A NIT2 NKX3-1 NME1 NME2 NME3 NME4 NMRAL1 NOB1 NOL3 NOL7 NONO NOP10 NOP53 NOP58 NOSIP NPC2 NPDC1 NPM1 NPY NQO1 NR1H2 NR4A1 NRBP1 NRDC NSA2 NSFL1C NSMCE1 NSMCE4A NT5C NT5C3B NT5DC1 NTAN1 NTPCR NUB1 NUBP2 NUCB1 NUCKS1 NUCLEOLIN NUDC NUDCD2 NUDT14 NUDT15 NUDT16L1 NUDT2 NUDT21 NUDT4 NUDT5 NUDT8 NUMA1 NUPR1 NUPR2 NUTF2 OARD1 OAT OAZ1 OCEL1 OCIAD1 OCIAD2 ODC1 OLA1 OSBPL9 OST4 OSTC OSTF1 OTUB1 OXA1L OXLD1 P4HB PA2G4 PABPC1 PABPC4 PABPN1 PACSIN2 PACSIN3 PAF1 PAFAH1B3 PAGR1 PAICS PAIP1 PAIP2 PAK1IP1 PAK2 PAK4 PAPOLA PAPSS1 PARK7 PARP1 PAXX PBDC1 PCBD1 PCBP1 PCBP2 PCMTD1 PCNP PDAP1 PDCD10 PDCD2 PDCD4 PDCD5 PDCD6 PDCD6IP PDCL3 PDE9A PDHA1 PDHB PDIA3 PDIA6 PDLIM5 PDXDC1 PDZD11 PEA15 PEBP1 PEF1 PEPD PERP PET100 PEX19 PEX2 PFDN1 PFDN2 PFDN5 PFDN6 PFKL PFN1 PFN2 PGAM1 PGD PGK1 PGLS PGM1 PGM3 PGRMC1 PHB1 PHB2 PHF20 PHGDH PHKB PHLDA2 PHPT1 PHYH PIGP PIH1D1 PIM3 PIN1 PIN4 PITHD1 PJA2 PKM PLA2G12A PLA2G2A PLEKHB2 PLEKHJ1 PLIN3 PLPP1 PLPP5 PMEPA1 PMM1 PMPCB PMVK PNISR PNKD PNKP PNN PNPLA2 PNRC1 PNRC2 POLB POLD2 POLD4 POLDIP2 POLE3 POLR1D POLR2C POLR2E POLR2F POLR2G POLR2H POLR2I POLR2J POLR2K POLR2L POLR3GL POMP POP4 POP7 PPA1 PPA2 PPCS PPDPF PPIA PPIB PPIE PPIG PPIH PPM1A PPM1G PPM1K PPP1CA PPP1CB PPP1CC PPP1R11 PPP1R15A PPP1R1B PPP1R2 PPP1R7 PPP2CA PPP2R1A PPP2R2A PPP3CA PPP4C PPP4R2 PPP4R3B PPP6C PQBP1 PRAC1 PRAC2 PRDX1 PRDX2 PRDX3 PRDX4 PRDX5 PRDX6 PRELID1 PRELID3B PRKAG1 PRKAR1A PRKCI PRKCSH PRKRA PRMT1 PRMT2 PRP4K PRPF19 PRPF31 PRPF38A PRPF40A PRPF6 PRPS2 PRR13 PRR15L PRRC2C PRXL2A PSAP PSMA1 PSMA2 PSMA3 PSMA4 PSMA5 PSMA6 PSMA7 PSMB1 PSMB10 PSMB2 PSMB3 PSMB4 PSMB5 PSMB6 PSMB7 PSMB8 PSMC1 PSMC2 PSMC3 PSMC4 PSMC5 PSMC6 PSMD11 PSMD12 PSMD13 PSMD14 PSMD2 PSMD3 PSMD4 PSMD6 PSMD7 PSMD8 PSMD9 PSME1 PSME2 PSME3IP1 PSMF1 PSMG2 PTBP1 PTGES3 PTGR1 PTMA PTMS PTOV1 PTP4A2 PTPA PTPN18 PTRHD1 PTS PTTG1IP PUF60 PYCR1 PYCR2 PYGB PYM1 PYURF QDPR QTRT1 RAB10 RAB11A RAB11B RAB13 RAB14 RAB18 RAB1A RAB1B RAB24 RAB25 RAB27A RAB27B RAB2A RAB3B RAB3IP RAB4A RAB5A RAB5B RAB5C RAB5IF RAB6A RAB7A RAB8A RAB9A RABAC1 RABGGTB RAC1 RACK1 RAD21 RAD23A RAD23B RAD51C RALB RALBP1 RALY RAMP1 RAN RANBP1 RAP1A RAP1B RASD1 RASSF7 RBBP4 RBBP7 RBCK1 RBIS RBL2 RBM17 RBM18 RBM25 RBM3 RBM39 RBM4 RBM42 RBM47 RBM8A RBMX RBPJ RBX1 RCAN3 RDH11 REEP5 RER1 REX1BD REXO2 RFK RFXANK RGL2 RGS10 RHEB RHOA RHOB RHOBTB3 RHOC RHOT2 RHPN2 RILPL2 RNASEH2C RNASEK RNASET2 RNF10 RNF11 RNF114 RNF14 RNF141 RNF181 RNF187 RNF41 RNF5 RNF7 RNH1 RNPEP RNPS1 ROMO1 RPA2 RPA3 RPAIN RPF2 RPL10 RPL10A RPL11 RPL12 RPL13 RPL13A RPL14 RPL15 RPL17 RPL18 RPL18A RPL19 RPL21 RPL22 RPL22L1 RPL23 RPL23A RPL24 RPL26 RPL26L1 RPL27 RPL27A RPL28 RPL29 RPL3 RPL30 RPL31 RPL32 RPL34 RPL35 RPL35A RPL36 RPL36A RPL36AL RPL37 RPL37A RPL38 RPL39 RPL4 RPL41 RPL5 RPL6 RPL7 RPL7A RPL7L1 RPL8 RPL9 RPLP0 RPLP1 RPLP2 RPN1 RPN2 RPP21 RPP25L RPS10 RPS10-NUDT3 RPS11 RPS12 RPS13 RPS14 RPS15 RPS15A RPS16 RPS17 RPS18 RPS19 RPS19BP1 RPS2 RPS20 RPS21 RPS23 RPS24 RPS25 RPS26 RPS27 RPS27A RPS27L RPS28 RPS29 RPS3 RPS3A RPS4X RPS4Y1 RPS5 RPS6 RPS7 RPS8 RPS9 RPSA RRAGA RSF1 RSL1D1 RSL24D1 RSRC2 RSRP1 RTCA RTCB RTF1 RTF2 RTL8A RTL8C RTN4 RTRAF RUSC1 RUVBL2 RWDD1 RWDD4 S100A10 S100A11 S100A6 SAMM50 SAP18 SAR1B SARAF SARNP SAT1 SAT2 SBDS SCAF11 SCAND1 SCARB2 SCCPDH SCOC SCP2 SCYL1 SDCBP SDCCAG8 SDF4 SDHAF3 SDHB SDHC SDHD SDR39U1 SEC11A SEC11C SEC13 SEC14L2 SEC22B SEC22C SEC23B SEC31A SEC61B SEC61G SEC62 SECISBP2 SECISBP2L SELENOF SELENOH SELENOK SELENOP SELENOW SEM1 SEPHS2 SEPTIN2 SEPTIN7 SERBP1 SERF2 SERINC2 SERP1 SERPINB6 SERTAD1 SESN1 SET SF1 SF3A1 SF3A3 SF3B1 SF3B2 SF3B4 SF3B5 SF3B6 SFN SFPQ SFT2D1 SGSM3 SH3BGRL SH3BGRL3 SH3GLB1 SH3YL1 SHARPIN SHMT2 SINHCAF SIVA1 SKIC8 SKP1 SLBP SLC1A5 SLC25A1 SLC25A11 SLC25A3 SLC25A33 SLC25A36 SLC25A37 SLC25A38 SLC25A39 SLC25A4 SLC25A5 SLC25A6 SLC30A4 SLC30A9 SLC3A2 SLC44A4 SLC45A3 SLIRP SLTM SMAP1 SMARCA1 SMARCA5 SMARCB1 SMARCC1 SMARCE1 SMCO4 SMDT1 SMIM10L1 SMIM14 SMIM15 SMIM19 SMIM20 SMIM22 SMIM26 SMIM7 SMS SMU1 SNAP23 SNAPIN SND1 SNF8 SNRNP25 SNRNP27 SNRNP40 SNRNP70 SNRPA SNRPA1 SNRPB SNRPB2 SNRPC SNRPD1 SNRPD2 SNRPD3 SNRPE SNRPF SNRPG SNRPN SNU13 SNX1 SNX17 SNX2 SNX3 SNX4 SNX5 SNX6 SNX9 SOCS2 SOD1 SOD2 SON SORBS3 SORD SOX4 SP100 SPAG16 SPAG7 SPATC1L SPATS2L SPCS1 SPCS2 SPDEF SPG21 SPINT2 SPON2 SPOP SPR SPSB3 SPTSSA SQOR SQSTM1 SRA1 SREK1 SRI SRM SRP14 SRP19 SRP54 SRP72 SRP9 SRRM1 SRRM2 SRRT SRSF1 SRSF10 SRSF11 SRSF2 SRSF3 SRSF4 SRSF5 SRSF7 SRSF8 SRSF9 SS18L2 SSB SSBP1 SSNA1 SSR2 SSR3 SSR4 SSRP1 SSU72 ST13 STAMBP STAP2 STARD10 STARD3NL STAT3 STAU1 STEAP1 STEAP2 STIP1 STK25 STMN1 STMP1 STOML2 STRAP STUB1 STX12 STX5 STXBP2 STXBP6 STYXL1 SUB1 SUCLA2 SUCLG1 SUCLG2 SUDS3 SUGT1 SULT2B1 SUMO1 SUMO2 SUMO3 SUPT4H1 SURF1 SVIP SWI5 SYAP1 SYF2 SYNCRIP SYNE4 SYNGR2 SYPL1 SYTL1 TACSTD2 TADA3 TAF10 TAF1D TAF7 TAF9 TAGLN2 TALDO1 TAOK3 TATDN1 TAX1BP1 TBCA TBCB TBX3 TCEA1 TCEA3 TCEAL3 TCEAL4 TCEAL8 TCEAL9 TCF25 TCP1 TCTA TDP2 TECR TERF2IP TESC TFAM TFDP2 TFF3 TFG TFPT TGIF1 THAP4 THOC3 THOC7 THRAP3 THUMPD1 THYN1 TIAL1 TIMCC TIMM10 TIMM13 TIMM17A TIMM17B TIMM23 TIMM8B TIMM9 TIMMDC1 TINF2 TKT TLE5 TM4SF1 TM7SF2 TMA7 TMBIM4 TMBIM6 TMCO1 TMED10 TMED2 TMED3 TMED9 TMEM106C TMEM11 TMEM123 TMEM125 TMEM126A TMEM126B TMEM134 TMEM141 TMEM14B TMEM14C TMEM167A TMEM179B TMEM18 TMEM183A TMEM205 TMEM219 TMEM230 TMEM254 TMEM256 TMEM258 TMEM263 TMEM50A TMEM59 TMEM87A TMOD3 TMPRSS2 TMSB10 TMSB15A TMSB4X TNFRSF14 TNFSF10 TOLLIP TOM1L1 TOMM20 TOMM22 TOMM5 TOMM6 TOMM7 TOP1 TOX4 TPD52 TPD52L1 TPD52L2 TPI1 TPM1 TPM3 TPM4 TPRKB TPT1 TRA2B TRAF4 TRAM1 TRAP1 TRAPPC1 TRAPPC2L TRAPPC3 TRAPPC4 TRAPPC5 TRAPPC6A TRIAP1 TRIQK TRIR TRMT112 TRPM4 TRPT1 TSC22D1 TSC22D3 TSC22D4 TSEN34 TSG101 TSLIG1 TSPAN1 TSPAN13 TSPAN8 TSPO TSPYL1 TSR2 TSTD1 TTC1 TTC3 TTC39A TUBA1B TUBA1C TUBB TUBB2A TUBB4B TUBGCP2 TUFM TUSC2 TUSC3 TVP23B TWF1 TXN TXN2 TXNDC17 TXNDC9 TXNIP TXNL1 TXNL4A TXNRD2 U2AF2 U2SURP UAP1 UBA1 UBA2 UBA5 UBA52 UBB UBC UBE2A UBE2B UBE2D1 UBE2D2 UBE2D3 UBE2E1 UBE2E2 UBE2E3 UBE2G1 UBE2I UBE2J1 UBE2K UBE2L3 UBE2L6 UBE2N UBE2V1 UBE2V2 UBL5 UBL7 UBXN1 UBXN4 UCHL5 UFC1 UFD1 UFM1 UGDH UGP2 UPF3A UQCC2 UQCC3 UQCC5 UQCR10 UQCR11 UQCRB UQCRC1 UQCRC2 UQCRFS1 UQCRH UQCRQ URM1 UROD USO1 USP10 USP14 USP16 UXT VAMP2 VAMP3 VAMP8 VAPA VASP VAT1 VBP1 VCP VDAC1 VDAC2 VDAC3 VIM VMA22 VPS25 VPS26A VPS26B VPS28 VPS29 VPS35 VPS36 VPS4A VPS4B VPS51 VPS72 VTI1B WASF2 WASL WBP1 WBP11 WBP2 WDR1 WDR13 WDR45 WDR45B WDR83OS WIPI2 WSB1 WTAP XAB2 XBP1 XRCC5 XRCC6 XRN2 YBEY YBX1 YBX3 YIF1A YIPF1 YIPF3 YME1L1 YPEL5 YTHDC1 YTHDF2 YWHAB YWHAE YWHAH YWHAQ YWHAZ YY1 ZBED11 ZC3H15 ZCRB1 ZFAND1 ZFAND5 ZFAND6 ZFP36 ZFP36L1 ZFP36L2 ZFPL1 ZFYVE21 ZG16B ZKSCAN1 ZMAT2 ZNF207 ZNF22 ZNF24 ZNF32 ZNF350 ZNF428 ZNF511 ZNF524 ZNF580 ZNF593 ZNF706 ZNF761 ZNG1A ZNG1B ZNHIT1 ZNHIT3 ZRANB2
Column: 41467_2022_33780_MOESM3_ESM.xlsx-Table_S55-Table_S55

Paper: PMC9562361 (part 7 of 9)
